Paper: PMC11116539
Source: Rummagene, which extracts columns of genes from supplementary tables. Genes are given as human symbols even where the study used another organism, and not in the table's order.

Column: 41598_2024_Article_60414.nxml-Table_2-Markers; 41598_2024_Article_60414.nxml-Table_3-Markers
Genes (57): GZMB HLA-DPA1 CSF1R CCL2 CD19 PTGS2 STAT3 IL21 VSIG4 BCL6 KIR2DL3 CD1C HLA-DPB1 CD86 TGFB1 CD79A NRP1 LAG3 CD3E CTLA4 CCR7 STAT1 STAT6 CD68 CD163 TBX21 HLA-DQB1 IFNG CCR8 STAT4 IL10 HLA-DRA ITGAM NOS2 KIR2DS4 CEACAM8 FOXP3 KIR2DL4 ITGAX STAT5B KIR3DL3 PDCD1 CD8B CD3D IL17A IL13 KIR3DL1 CD2 KIR3DL2 GATA3 HAVCR2 KIR2DL1 MS4A4A CD8A STAT5A IRF5 TNF

Column: 41598_2024_Article_60414.nxml-Table_4-Markers
Genes (53): CD8A PDCD1 KIR2DL3 CTLA4 HLA-DQB1 STAT5A TGFB1 CD3D HLA-DPB1 KIR2DS4 STAT4 CD79A CCR8 HAVCR2 CSF1R IL17A CD8B TNF IL13 STAT5B CD68 CD163 KIR3DL2 STAT1 HLA-DRA CD86 ITGAM MS4A4A CD19 KIR2DL4 IRF5 IFNG IL21 CEACAM8 HLA-DPA1 CD1C LAG3 CCL2 GATA3 VSIG4 CCR7 CD3E ITGAX KIR3DL3 KIR3DL1 TBX21 STAT6 CD2 PTGS2 GZMB KIR2DL1 IL10 FOXP3
